Source: Rummagene, which extracts columns of genes from supplementary tables. Genes are given as human symbols even where the study used another organism, and not in the table's order.

Genes (11): ATP5PF, F10, F11, F12, F2, F3, F5, F7, F8, F9, MAMLD1
Column: 12859_2015_Article_526.nxml--Unnamed_0
Caption: features to train four random forest machines separately and they are described in Table **1**  20 input features used for Sigma-RF are listed along with their importance estimatesF1F2F3F4F5F6F7F8F9F10F11F12F13F14F15F16F17F18F19F20

Paper: PMC4374281
